Gene lists read by software from the paper's tables and supplementary files (Rummagene). Names were converted to human gene symbols, whatever the organism studied; row order is not kept.

Genes (14): FADS1, FADS2, FDFT1, GCKR, HSD17B13, LYPLAL1, MBOAT7, NCAN, PNPLA3, PPP1R3B, SAMM50, SUN1, TBXT, TM6SF2
Column: fphys-16-1562848.nxml-TABLE_1-Gene

Genes (59): ABCC2, ACSL4, ADH1B, ADIPOQ, ADIPOR2, ADRB2, ADRB3, AGTR1, APOA5, APOB, APOC1, APOC3, APOE, APOH, CHUK, ENPP1, ERLIN1, FADS1, FADS2, FDFT1, FTO, GC, GCKR, GPAM, HSD11B1, HSD17B13, IL1B, IL1RN, IL6, INSR, IRS1, KLF6, LEPR, LIPA, LPIN1, LYPLAL1, MBOAT7, MTTP, NCAN, PCSK9, PEMT, PIK3R2, PLPPR4, PNPLA2, PNPLA3, PPARA, PPARG, PPP1R3B, RETN, SAMM50, SLC27A5, SLC2A1, SREBF2, SUN1, TCF7L2, TLR4, TM6SF2, UCP2, UCP3
Column: Table4.xlsx-Table_S4-Unnamed_2

Genes (93): ABCC2, ACBD6, ACSL4, ADH1B, ADIPOQ, ADIPOR2, ADRB2, ADRB3, AGTR1, APOA5, APOB, APOC1, APOC3, APOE, APOH, CHUK, COBLL1, COL13A1, CPN1, CRACR2A, CWF19L1, EHBP1L1, ENPP1, ERLIN1, FADS1, FADS2, FDFT1, FTO, GATAD2A, GC, GCKR, GPAM, HFE, HSD11B1, HSD17B13, IDO2, IL1B, IL1RN, IL6, INSR, IRS1, ITLN1, KLB, KLF6, LCP1, LEPR, LIPA, LPIN1, LYPLAL1, MBOAT7, MERTK, MTARC1, MTHFR, MTTP, NCAN, PARVB, PBX4, PCSK7, PCSK9, PDGFA, PEMT, PIK3R2, PLPPR4, PNPLA2, PNPLA3, PPARA, PPARG, PPP1R3B, PTPRD, PYGO1, PZP, RETN, SAMM50, SCN2A, SERPINA1, SLC27A5, SLC2A1, SLC38A8, SOD2, SREBF2, SUGP1, SUN1, TCF7L2, TLR4, TM6SF2, TMC4, TNFSF10, TOR1B, TRIB2, UCP2, UCP3, ZNF512, ZPR1
Column: Table1.xlsx-Table_S1-Unnamed_2

Paper: PMC11955510
